Gene lists read by software from the paper's tables and supplementary files (Rummagene). Names were converted to human gene symbols, whatever the organism studied; row order is not kept.

Genes (5): ALOX5, CCT4, DHFR, P2RY4, PTGS2
Column: fnut-09-857256.nxml--Unnamed_0
Caption: value 9.61 ± 0.05 and 42.01 ± 11.4 in MTT, and SRB assay, respectively (**Table 2**)  IC50 (μM) of carvacrol in cell-based assaySRBMTTNRUDHFRODCCOX-2LOX-5HYALCATD

Paper: PMC9028219
